Paper: PMC6695399
Gene lists read by software from the paper's tables and supplementary files (Rummagene). Names were converted to human gene symbols, whatever the organism studied; row order is not kept.

Column: 41598_2019_48447_MOESM2_ESM.xlsx-Table_S4-Unnamed_3
Caption: and substate 2 cells was performed by DNA microarray analysis using Z-score (Supplementary Table **S1**)  Supplementary Tables S1-S21
Genes (20): AFP TUBB3 LIN28A TWIST2 POU5F1 ZEB1 TWIST1 ACTA2 NANOG CDH2 SOX17 ZEB2 SOX2 TBXT CDH1 VIM SNAI1 LIN28B SNAI2 OTX2

Column: 41598_2019_48447_MOESM2_ESM.xlsx-Table_S19-Table_S19_Common_list_of_up-regulated_mRNA_and_predicted_up-regulated_mRNA_derived_from_down-regulated_miRNA
Caption: and substate 2 cells was performed by DNA microarray analysis using Z-score (Supplementary Table **S1**)  Supplementary Tables S1-S21
Genes (14): KCNC1 SLC24A2 TLR4 DGKI SLC24A4 ZHX3 GBX2 KIF26B COL9A2 PLXNA4 MARCHF1 CADM1 WNT2B BTBD9

Column: 41598_2019_48447_MOESM2_ESM.xlsx-Table_S21-Table_S21_Primer_pairs_for_One-step_real-time_RT-PCR
Caption: and substate 2 cells was performed by DNA microarray analysis using Z-score (Supplementary Table **S1**)  Supplementary Tables S1-S21
Genes (16): MARCHF1 DGKI GBX2 PLXNA4 SLC24A2 SLC24A4 WNT2B ZHX3 BTBD9 TLR4 KIF26B GAPDH CADM1 KCNC1 PPP1R12B COL9A2
